Paper: PMC11893834
Source: Rummagene, which extracts columns of genes from supplementary tables. Genes are given as human symbols even where the study used another organism, and not in the table's order.

Column: Table_1.docx-0-Genes
Genes (11): CD36, FABP2, SLC15A1, SLC17A4, SLC1A4, SLC2A2, SLC34A1, SLC34A3, SLC40A1, TRPV5, VDR
